Paper: PMC11015456
Gene lists read by software from the paper's tables and supplementary files (Rummagene). Names were converted to human gene symbols, whatever the organism studied; row order is not kept.

Column: main.nxml-Table_1-Gene
Genes (5): ALK, BRAF, EGFR, MET, ROS1

Column: mmc1.docx-0-Gene
Genes (8): ALK, BRAF, EGFR, ERBB2, KRAS, MET, RET, ROS1
